Paper: PMC13549860
Gene lists read by software from the paper's tables and supplementary files (Rummagene). Names were converted to human gene symbols, whatever the organism studied; row order is not kept.

Column: Table1.docx-0-Gene
Genes (20): TNC, IL11, VEGFA, TLR2, GAPDH, CASP1, MMP1, MMP13, NLRP3, IL6, RPL13A, IL10, IL1B, COL2A1, PPIA, TGFB1, IL18, TLR4, IL1A, CXCL8
